Source: Rummagene, which extracts columns of genes from supplementary tables. Genes are given as human symbols even where the study used another organism, and not in the table's order.

Genes (22): ABCA6 ADGRD1 DUOX2 HBS1L HFE HNF4A IKZF1 IL1RN IL6R ILKAP LEPR LRIG1 NEO1 PDGFRA PNPLA3 REEP3 SERPINA1 SMOC1 TF TFR2 TFRC TMPRSS6
Column: 41598_2024_Article_76245.nxml-Table_2-Nearest_protein_coding_gene

Paper: PMC11490554
